Paper: PMC11979110
Gene lists read by software from the paper's tables and supplementary files (Rummagene). Names were converted to human gene symbols, whatever the organism studied; row order is not kept.

Column: fnmol-18-1552819.nxml-Table_2-Gene_symbols
Genes (10): GFAP, HMBS, IL10, IL1B, PSMB2, REST, S100A10, S100B, SLC1A2, SLC1A3
